Source: Rummagene, which extracts columns of genes from supplementary tables. Genes are given as human symbols even where the study used another organism, and not in the table's order.

Genes (25): ARHGDIB, ASAP1, ASAP2, CD99L2, CELF1, COL1A2, CPM, ELF1, EPHX1, IGFBP6, IGFBP7, IL1A, JAG1, MAPK8, MBNL2, NKX2-5, NKX2-8, NKX3-1, OSGIN2, PCDHB5, SOX17, SOX7, SPAG17, SPAM1, SPATA22
Column: 1476-4598-6-53.nxml--Gene_Name
Caption: gene expression in terminally differentiated human prostate epithelial cells (HPECs) compared to proliferating cells [**4**]  Terminal differentiation or senescence related genes (n = 29) induced in TGCT cells following cisplatin exposureIL1AMAPK8CPMARHGDIBEPHX1ELF1MBNL2JAG1SOX17SPATA22SPAG17SPAM1SOX7TCAM1CUGBP1OSGIN2PCDHB5COL1A2LOC440895NKX3-1NKX2-5EDG1IGFBP7CD99L2NKX2-8IGFBP6MYADMLDDEF2DDEF1

Paper: PMC1988831
